Paper: PMC6565754 (part 2 of 2)
Source: Rummagene, which extracts columns of genes from supplementary tables. Genes are given as human symbols even where the study used another organism, and not in the table's order.

Column: mmc3.xlsx-Gene_list_combined-combined_gene_list_GO_terms_Intestine_human_protein_atlas
Caption: cells did not adopt a fully mature adult phenotype. In addition, a gene list (**Table S4**)  Table S4. Combined Gene List GO Terms Intestine and Human Protein Atlas, Related to Figure 2
Genes (2221): RHPN1, RPS6KA1, PI4K2B, APOBEC1, GINS2, KANK4, TMBIM1, ADAMTSL2, CHPT1, PDIA2, CREB1, HOOK1, MAP7D2, NME9, XRCC6, B4GALT4, GPA33, PSORS1C2, GGT6, NOL4L, KLK8, ZNF709, TNS3, SLC35G1, SLC15A1, ETHE1, LCT, SDCBP2, LGR5, FLNB, SOAT2, TANK, RAB33A, GCNT3, ERP27, ERLEC1, CLCA1, FGFBP3, MST1R, C19orf84, APOBR, LLGL2, SULT1E1, CLPB, AP1G2, ARHGEF5, PRAP1, ZDHHC12, MORC4, HTN3, S100G, IMPG2, PCBD2, POU2AF2, SPRYD4, MGLL, ERBB4, AMMECR1, RHCG, MARCHF2, MTTP, RBM6, FNTB, ARHGEF11, FAM111A, SMCR8, GATM, MATCAP1, SETD7, HGF, MAPK1, TUFM, PTGES3, FANCL, ADCK1, MALSU1, ANKS4B, HIBCH, SLC17A7, FAM120A, PTPRH, TRAF7, TSPYL6, NADK2, CSF2RA, COBL, QRFP, TDRP, PSG5, DNA2, ABO, SERPINB6, GCN1, GOLM2, CFAP70, DNAH2, DUS2, IARS2, GNAS, DNAAF6, MRAS, SPTLC1, SMIM7, TMEM11, STBD1, PLIN1, MTUS2, U2AF2, CYP2J2, PPHLN1, FLG, BEND5, SCYL2, CAPN5, SRC, SEMG1, UCN3, GSTM3, NONO, SHCBP1L, GTPBP3, LMNB1, RPS12, TRIM73, RNF150, ANKRD49, PPDPFL, TRAIP, SLC20A1, PVR, PLEKHG3, AXIN2, PSG9, TJP3, BCL10, SLC10A2, B4GALNT2, CTNNA2, ANAPC10, PCDHA8, PREP, MCTP2, KRT20, TTC21B, OR8D1, TM4SF5, RASGRF2, KRT73, MRC1, CEACAM20, VGF, MMUT, MPHOSPH10, TIRAP, NHSL1, PLD2, ARMCX2, SET, CNKSR2, GARIN3, IK, CAMSAP2, LTA4H, LTF, ASIC5, CSF2, GABBR2, DUSP28, FFAR4, UGT1A1, NOC2L, PTPRR, DBN1, SPMAP2L, FABP2, XRN2, RIDA, PHAF1, NDFIP2, CALR3, CHST4, MBOAT2, SH2D7, UFC1, CYP1A2, PHRF1, PEAK1, BAIAP2L2, KLK7, BACE1, GSTM4, MRPS15, MAP2K6, PPP1R10, TACSTD2, UGT2B10, FCHO2, STAP1, DHDH, LIN37, MARK4, LPIN3, SNAP91, PUF60, ASGR1, GLRX5, UGT2B7, FZD10, MAPDA, CHD1L, CYP4F12, TIGD7, ABCC2, SMC6, ZBED8L, NAA25, TRPV3, CD177, PDZK1, STRN4, CCDC51, TRDMT1, KIAA0753, ABCG5, QTRT2, DCTN2, EIF2S2, SLC35C1, TYW2, CAPS, LETM1, RALGPS2, STRN3, DDX5, NRG2, CASKIN1, HOMER1, VMA22, ANKRD13A, TFF3, SCAMP2, EFNA2, ZNF324, VWDE, RANGAP1, RNF103, CDH17, ABHD1, FAM151B, WFDC8, HOXB13, DPYD, TSLIG3C, MEPE, ALG8, CLEC3B, ZNF74, ACE2, COL5A3, PLA2G2A, CWC22, ZNF84, STIP1, ST13, TYW1, PYY, OR8K1, UCK1, CROT, LEFTY1, PSG7, METTL9, AUH, FUBP3, PDS5A, RPS5, CHURC1, CUL5, AMZ1, DPEP1, CAAP1, ZNF90, SIPA1L3, CTH, ZNF521, MUC4, TRIM31, SLC5A1, NFIA, REG1B, CTPS2, TGFBI, PITRM1, SLIRP, NCR2, TMEM150B, ANPEP, CDSN, ANKRD45, ZFAND3, CTHRC1, APOC1, HNF4G, HAVCR2, FDX1, CAPS2, SELPLG, C16orf89, ASCC3, TRPM5, DARS2, LY6D, SPP1, GINS4, BTD, NAGK, MKKS, HMOX2, B4GALT2, SCAF8, MISP, CFAP45, USF1, DLG4, SLC22A23, AKAP8L, PLCD4, FGB, GSTM5, ZC3H18, KCMF1, GUCY2C, ABRACL, FHL2, SLC22A25, PAK4, DMGDH, R3HDM2, INAVA, CREB3L3, EPCAM, HDHD3, MED18, MMAA, GPR84, MSRB3, YIF1B, XRCC1, LRRC8C, CD14, GARNL3, LY75, DACH2, HNRNPUL2, HIP1R, C17orf78, EHBP1, IFT74, SPATA2L, SEC16B, CYB561, CCDC137, DMPK, GUCA1C, MSRB2, LGALS9C, GABPB2, DRC4, REEP6, PSG11, FAIM, ZC3H4, SLC7A8, H1-6, WSCD1, ACP5, INTU, MTHFD1L, CSF2RB, PNPO, NMB, PLPPR3, STAU1, PIGC, DDC, LHFPL7, ATP7B, PTGR3, ADIPOQ, PARM1, MS4A12, CREBBP, DAPK3, POLR2C, ATOH1, DARS1, ASPRV1, ATOH7, MLANA, CHMP3, SHARPIN, RBM15, TLR9, TULP3, MRPL11, DENND1B, NLRP6, ADH1A, DNAJB1, PGC, CPTP, TTC19, H1-1, YBX1, CDK2AP2, PDAP1, KGD4, VSIG2, CSTB, SCO1, PTPN14, SPEF2, CALHM3, HDAC5, HEMGN, PEX39, OSM, CEP70, ELAVL3, SPNS1, ENPEP, BATF, GSTM1, CORO1B, DDX21, XPNPEP2, LEPROTL1, ZNHIT1, STK25, BTK, HINT3, LUC7L3, RANBP3, CA6, CLDN23, INTS4, RBM38, BIVM-ERCC5, ITGA1, CRYZ, GNAT3, KARS1, ENTPD5, LAMC2, ZNF71, IL22RA1, SMAD9, BEST2, SCG3, ATP6V0A4, MYRFL, TIGD6, RABAC1, ARK2C, DNAAF2, GCC1, SERPINA3, AKT1, ABHD16A, NYAP2, APEH, CCDC184, STX4, GFM2, GNG2, UGT2B11, TSG101, SLC5A4, ITGA2B, SQOR, HEATR5B, ZNRF3, CASP5, CHD4, MED12, MYOM1, BSND, STX18, SLC29A1, BLOC1S2, WDR55, ANP32B, ATAD3A, TM6SF2, P2RY4, SP2, TET3, RPS19, GALNT16, PPP1R1B, MRPL48, BOLL, ADH6, RENBP, MVP, CTBP1, NACC2, BHMT, ZBED11, ADIPOR2, RNF111, TACC1, STYK1, TGM3, CDHR5, ASAP1, TMPRSS9, KMT2A, KIF25, MZB1, TOR1AIP2, ILF2, GASK1A, CMA1, AKAP17A, UGT2A1, PDHX, ENTPD8, GDA, SCAF11, SLC6A19, ARL1, A2ML1, ZNF497, MAVS, GATAD2A, U2SURP, CFAP410, DMRTA2, ADGRG7, ZSWIM7, PRDM5, SLC25A42, C16orf54, C6orf58, PCNA, CFAP74, RNF4, KYAT3, ZNF428, CYP4F2, FLVCR1, FABP6, AKR7A3, ARL6IP4, IAPP, NECAB1, CYP2E1, GUCY1B1, TASOR, PIK3CD, RALYL, SOX7, SKP2, MAGEE2, NECAP1, RBBP8NL, MEP1A, LGALS4, IL15RA, SNRNP40, MVD, ARHGEF33, CGN, BCLAF1, MKS1, MRPS22, ACSL5, SEPHS1, ZSCAN9, ETFA, SKAP2, VWF, ATP8B4, FABP1, TJP2, ACAA1, ZFPL1, CTSV, SCEL, DLD, DHRS11, MNX1, PLCD3, RNF103-CHMP3, ATP8B1, YY1, CPT2, GLA, FUT3, KLHL41, MPL, HEXB, PHLDB1, GPIHBP1, SP100, CFI, PRPF4, PODXL, PHF14, ATXN2L, TUSC3, RPUSD2, MXI1, IKBIP, AFM, ANKRD20A1, CRISP1, ZC3H14, TIMCC, AIFM2, SLC38A5, PSAP, SLC23A1, MRPL20, GPC6, ARHGEF39, ERC1, BANP, MS4A10, VANGL1, IQGAP3, GALE, CEACAM18, PADI2, RBPMS, PBK, NUB1, MRPL30, MTHFR, GAR1, TMEM266, REG1A, SLC17A4, TNRC6A, UBQLN3, NAPSA, EDNRA, TYK2, GUCA2A, KRT2, PSMD7, TCF25, FJX1, EML4, IL17F, TMED10, NAA10, MRPL42, CHP2, FOXA3, IL23R, GRSF1, HEXIM2, PPP4R1, SLC51B, CPED1, CLDN15, MAP3K1, AQP11, CYP2D6, TMEM116, ABCG2, CALM1, UBE2S, CHMP5, UBE3B, UGT2B4, CCNB2, GALK2, EVX2, BBIP1, EIF2B2, RBM39, PIH1D1, CALML4, SLC8A2, ZG16, GBP6, RIGI, CHRM4, NPC1L1, NAGS, CAMK1, APOH, ANO4, APBA3, ZBBX, EED, FILIP1L, CCAR2, GRP, GNMT, DNAJB13, LOXL4, UGT2A2, ZNF830, ZNF552, CEP295, C6orf132, CHST5, IFT56, METAP1, APOL1, RASA3, FBH1, MYD88, MARCHF7, CTPS1, PECR, RAD54B, STRIP1, CFLAR, GLOD5, PUM1, BRD10, KLC4, SLC16A1, WDTC1, ELOVL6, AKAP4, IL22RA2, KCNJ2, SPC25, WNK2, YARS1, CARD8, GOLGA2, RAB1A, DENND6B, PGAP4, SMLR1, RBPJL, STK36, E2F1, HNF4A, FAM216B, PAPLN, IRF4, TNFRSF10B, CARD18, TAB1, LGALS2, CCL23, WAPL, CRYZL1, CCL25, CA2, CLXN, OXT, SIRPB2, SHQ1, HOXC12, CCN6, CSN3, EDN2, GUCA2B, PMCH, RAD23A, CCN4, CST5, RPS25, TCTA, PSMB9, ENTPD6, MBTPS2, EPB41L1, ZNF814, SLC39A3, MS4A5, GADD45GIP1, TRIP12, MYH14, IL34, ANKRD54, PSG3, RPSA, EYA3, SLTM, NAE1, ACTRT2, TXN, TFF1, H1-10, C12orf75, SALL4, PNMT, ZBTB11, SECTM1, ARMC10, HSDL2, IRF2BP2, XRCC5, LMTK2, PAICS, FGFBP2, CAMSAP1, GPR35, CDC37, SI, SERPINE1, GAL3ST2, MMP25, CYP3A4, C9orf72, RALGAPA1, SUCLG1, LRRC9, NR2C2AP, RHOBTB2, CLIC4, TECPR1, BCO1, MYBPC3, MRPL19, RCOR1, AURKAIP1, POLE3, RIPK1, KIFBP, ARHGAP35, ISX, PTPN2, RPAP1, TUBB2A, CNDP1, MYO1A, MRPS26, SEMA3D, LRRC59, GSR, RGP1, PPP2R5E, DSCC1, TST, TMEM92, PLEKHG6, BRD4, CCDC183, EVL, CIART, TMEM40, CHMP4B, SIRT5, SAMM50, APOA4, GALT, NPR2, MALRD1, REL, PPTC7, FCHSD2, CD80, FOXK1, SLF1, TOP1MT, CEBPZOS, ABCD3, NUDT1, ADGRG4, RYR1, BYSL, EIF3CL, COQ10B, DYRK1A, MTHFD2, INS-IGF2, NUMA1, CSPG4, HPS1, DENND4A, NPY4R, WHAMM, TMEM192, TREML1, CCSER1, CUBN, ANK2, SMG7, RAB11A, CCL11, ZNF774, HBQ1, KCNK5, PLPP1, KPNA4, CA7, FMO3, SIGLEC6, FOXP1, MANSC4, SLC2A5, DDOST, PFDN6, MMP14, PNOC, APOD, ERN1, FAM193B, AQP8, GAL3ST1, SLC9A3, SERPINB13, LCN15, GANAB, DAB1, HSD17B10, PRRC2C, TINAG, CLDN3, CLDN1, ZNF207, EDN1, JAKMIP3, PCDHB1, KHDC4, RPP25, PLAAT2, CCT8, COASY, TMEM132E, FPR1, TMEM237, FBXL13, TMEM71, ELOVL7, ATP5F1A, SH3BP1, UBE2G1, NCBP1, BTNL3, AAK1, GPT, CTCF, SHMT2, CXCR2, CNKSR3, EIF2B3, SIGIRR, C1orf116, KRAS, MPND, MRM3, BATF2, SLC51A, PRKRA, PICALM, PROC, ASRGL1, HNRNPUL1, CD34, BCL2A1, ARL2, IL3RA, CHMP2A, CREM, TMEM72, BAHCC1, PIK3C2A, NAALADL1, PAK1IP1, GCC2, TBC1D22A, SYNPR, ZNF471, AFAP1, EIF3G, SLC28A1, APOC4, FAHD1, SEC24B, ZNF790, CCDC71L, RAB21, NDUFA5, USH1C, TECPR2, CDCP1, GJE1, FLOT2, HAPLN1, GMNN, ITIH4, ASIC2, GLYAT, RAB29, PLAU, IRAG2, NDOR1, ZNF750, SMOX, UNK, CD5L, PLA2G10, VAX1, UMOD, HKDC1, LRRC66, CLEC1B, SF3B3, TYW1B, GYPC, HTR4, RNH1, SAT2, AQP10, ACSM3, CHM, LSM4, CTTN, LGALS3, NT5C1B, BACC1, TOGARAM2, TRPM6, RPUSD1, RAB41, CARMIL1, TNFRSF8, VWA2, SERAC1, SYK, ERICH4, ARHGAP25, HNF1A, SMG6, HDGFL1, SLC17A8, CDIN1, TPSG1, CHD1, MINAR2, CDKL5, ZNF488, JAGN1, CBFB, RAD21, VPS37B, CSF3, MTA3, PPP1R42, ANKRD13B, SNRPA, GPI, OR4C15, IL1B, TXN2, BAAT, NTPCR, DEK, DDX1, CLEC2D, SULT1B1, CLRN3, TRIM58, GCG, CYP3A5, DSTN, ABHD14A-ACY1, BNIP5, LHPP, VWA5B2, DAD1, SYCN, KCTD21, NDUFAF3, REG4, ESS2, EIF3A, MYO7B, KLHL15, HMGCR, SPTBN4, DIABLO, GRPR, CCNDBP1, HEATR1, ECSIT, B9D2, NSG2, GPR15LG, ITPKA, MT1H, FER1L6, HYAL3, DEGS2, EVPL, SRSF1, RPRD1A, B4GALNT1, PSMB2, NXPE4, CDHR2, SOS2, SSUH2, SLITRK4, UGT1A10, HEPACAM2, TIGD2, MATR3, TEX101, SIRPA, CLDN8, CRX, STING1, GOPC, DDIT3, SMTN, TEKTIP1, DGLUCY, LYZL4, TMEM45B, FAM169A, POLR3A, ANXA9, TPPP, SMIM31, C4BPA, SMPD3, ADAR, SDF4, RPA4, ARL4D, CANT1, PROS1, PPP6R3, GAB4, ABCB10, APBB1IP, PPWD1, MACROD1, ITFG2, PROM2, TMEM171, ANKRD33, PARP16, SCRIB, TESC, NAPRT, CNTROB, TMPPE, RPL8, TM4SF4, IGF1, UGT2B17, DNAJC8, LGALS9, CALCR, SCLT1, APOB, DDX49, NLRP5, PTGDR2, UQCC3, PDSS1, ELF2, POGZ, CORO7, TPR, MARVELD3, TFB1M, KLC2, AMN, RBL1, PRPH, ACAD8, IFI44L, CCDC86, JADE2, GPD2, ERAL1, STK24, SMR3A, CCDC18, PRR15, DUSP12, SRSF3, KCNH6, GALNT8, DBT, CASP9, SPTAN1, FAU, ZBTB44, RNASE12, ZFP28, AK1, RASIP1, HGFAC, MUC1, RBM7, NAA16, PLP2, SIK1, PITHD1, SERPING1, ERMN, ZNF575, POLD1, LAMA5, SLC6A4, PODNL1, SDR16C5, BTF3, VPS4B, IL12B, THOC3, NPAS3, BORCS7, ALPI, PAK2, RAB32, PPIC, RPS3, SMG9, UFL1, MRPL18, CALHM2, LEO1, SLC6A20, PDZD7, PEX5, IL17RD, AOC1, BCAS1, PWP2, SLC35H1, IPO4, SBNO1, GALR2, HDX, AKR1B10, COL1A1, CKMT1B, EMILIN3, COQ3, PYGO1, TREH, RASD1, UGT2A3, SLC39A4, STAT5B, EIF3C, MIPEP, RHBDL1, ALDOB, C1QTNF4, LLGL1, ELF3, ABCA5, MRPL12, TMEM82, PTP4A2, BAX, SLC44A5, CDH8, ULK3, CDIPT, CHGB, ZNF555, ADCY9, ATAD3B, MUC17, HSD17B11, STK26, PDGFRB, ANP32E, CSE1L, KANK3, ZBTB7B, OTOL1, AFG3L2, HHLA2, SYNM, SKIL, COXFA4L3, KCNIP3, NECAB2, SDHAF2, CHUK, PSMD9, RMC1, NUBP1, PPP1R27, MOGAT3, CCL28, C1QTNF12, SCN9A, PSME3IP1, EPHX1, INTS12, PLB1, TUBAL3, CYP2S1, CDH20, MAPRE2, SLC39A5, IL23A, SLC32A1, SEC62, HIRA, RUSC1, RAD23B, CAVIN4, EIF4A3, CRTAP, RALA, MEP1B, ANXA13, ZDHHC23, MGME1, MDH2, KHK, SLC35B3, PARD3, POLR2E, UEVLD, CCDC68, UBE2M, SLC45A3, IL5RA, PLXND1, FUCA2, DCTN5, MRPL37, CEP95, GFM1, STAT3, PSMB11, CDH19, PIEZO2, CSF3R, MSLN, ARFIP1, ST8SIA6, CLDN7, NETO2, CLK2, SLC2A2, MS4A13, TXNL1, GIMD1, TOR1B, ZG16B, NEB, EEIG2, RALB, IGBP1, PDE1B, TMIGD1, ATP2A3, STUB1, TMTC4, SMARCA4, RIPK4, INSC, UIMC1, CSGALNACT2, CYP51A1, GNG13, UQCRB, PCDHB15, SPINK4, ASGR2, CDKN2B, CYP4F11, ACADM, TTC34, CDC73, ITIH1, TREX1, SHROOM2, GRK1, FHIT, TFAP2A, LIFR, BHLHE22, DNM2, N4BP2, CCDC102B, SNCG, UNKL, LGALS9B, LRRC19, HEPH, MLH1, UPK3A, ACOX2, NUDT6, PSCA, CSF1R, CCL2, CCDC6, VWC2L, MCM3AP, IMPACT, B3GNT8, NRAS, ST6GALNAC1, TUBD1, ST6GALNAC6, CC2D2B, PSG6, CA4, LBX2, PAEP, HOXA10, LRP6, POM121C, TCF20, GBE1, TRAF4, MGAM2, RNF123, PLG, VILL, GSTM2, MCRIP2, CA12, EFCAB10, DCP1B, CEACAM7, KRT82, FER, SULT1A4, HDAC1, C11orf52, SRRM1, NEDD4L, PPIH, GIP, DUSP23, GOLGB1, ANP32A, NANOGNB, CBLC, SOWAHA, HIP1, SF3B2, ROCK1, MRE11, RASGRP1, ACY1, EPS8L2, IL1RN, ARHGAP32, CEACAM6, SLC2A3, IFRD1, MPHOSPH8, DSG3, PIGR, CSF1, AK8, RAMAC, ATP13A2, PIGZ, NDUFA8, RBP2, OSTN, SMARCC2, SGPL1, XPNPEP1, ENKUR, SYT15, SUCLA2, ZPBP2, CPS1, PNLIP, ZNF511-PRAP1, SHPK, UGDH, DGAT1, YME1L1, VSTM2A, KLF3, TPH1, EDC4, RNF144B, DNASE1, ALDH18A1, CYP1A1, ARF6, ATIC, ARSB, SH3BGRL3, SFTPD, TTC38, DIP2B, SLC4A1, CUL2, NAT2, TMX2, SLC30A1, DRC3, KIF18A, KIF1C, EEF2, VCP, AGR3, HSPD1, TMEM165, NOS2, CACNG8, LRRC47, PRODH, MGAM, CHMP1B, ABCG8, UVRAG, ENPP7, USB1, BCORL1, ME2, UGT2B28, SPR, IL5, CLDN4, PRR4, CYBRD1, LRRC2, FBXW7, TMEM86B, ANAPC1, KNOP1, SLC34A3, LRRC58, QDPR, RANBP2, COG5, LRRK1, IMPG1, CDO1, MYO18A, PEX19, MRPL13, SOX15, DMRTB1, TOB2, SLC6A9, KCNJ13, PGAM5, TMEM238, TF, GIGYF1, DIAPH2, PHF10, PADI1, TMIGD2, LDLR, PPP1R18, CX3CL1, LRPPRC, CHAMP1, COL17A1, CCER2, ATG4B, FCAMR, CEP63, FCER1A, ALDH1A1, FBXL22, PHPT1, CYP2U1, CCNI2, PCNP, GALNT11, ELSPBP1, LMNB2, TRAM1L1, ISM2, MS4A8, MCAM, RTN3, MANEA, ECD, KNG1, PUS7L, NXPE1, ACP3, OR9K2, ARHGAP11A, SUPT20H, CCN5, TMC5, RPAP3, ZGLP1, CS, HNRNPH2, RUNDC3A, SURF6, B3GALT5, SCFD2, OTC, PHYH, TRIM60, UAP1, SCPEP1, MRPL10, XDH, OMP, POU4F1, C8G, ACTL7B, BPI, VIL1, PCK2, SLC25A46, ITGB3BP, GFRA1, IRAK4, B3GNT9, RICTOR, GDPD5, TBC1D3, PPFIA3, SRL, TMUB2, MARCKS, KASH5, ABITRAM, PARP2, TNIK, CCDC15, PHGR1, SLC14A1, REN, PDE3A, CENPL, TRAF6, CSTA, CD84, GPN1, CIROZ, NAPB, RPS15, FSCN1, EYA4, CCL24, NUP43, ANXA1, HTR1D, PCYT2, TGOLN2, SAMD13, MAP4K5, NPRL2, FAM3B, GALNT7, LCMT2, NDUFAF1, ZNF394, FTCD, SPEF1, PPP1R8, SRSF6, ZFYVE27, RRBP1, LUZP4, BHLHE40, CFL1, TSPAN1, IRGQ, NPM1, LAMP1, MON1B, FCGBP, SLC26A3, GOLGA3, PASD1, CUL3, CERS5, ALDH3A1, LRG1, UNC5CL, CTNNA1, WSCD2, SKIDA1, FH, BRINP2, FIBCD1, TNNT2, LAPTM4B, TSLIG3B, ACRBP, DCTN6, HMGCS1, ATP4B, DDO, VMA12, PLS1, SACK1E, SPAG6, TC2N, IGSF23, USP28, NTS, UROS, PRELID2, SERPINE3, LARS2, INO80E, ERO1A, SATB2, ANKRD52, EFR3A, TNIP3, UGT1A5, UGT2B15, LTAP1, GPKOW, MRPL45, HNMT, REM1, FSAF1, CISD3, ATG16L2, RHEB, CEACAM1, BTNL8, FUCA1, GRAMD2B, CLDN11, CD274, PA2G4, CXorf38, SPEG, WDR31, LYPD5, CTRL, WIPF2, MRPS7, SLC5A11, DHRS3, NFS1, CERT1, STAT5A, TOMM5, MON2, RASGRF1, EGLN1, HSCB, CBY2, CPO, FBXW12, EIF3B, PRG3, ACE, DMRT2, ZFP36L2, HDGF, A1CF, AHNAK2, HERPUD1, NUDT8, NLRP8, AADAC, HYKK, CEP290, IFITM1, SLC25A34, SLC28A2, IL33, MSH2, PRR36, PLEKHD1, PLXNA1, GLYR1, ADAMDEC1, ARHGEF16, HAPLN4, SUN1, NCBP3, KRT8, SPECC1, MNMIP1, KRTCAP3, ABCB1, ADD1, ZNF30, NDUFV3, TP53, SLC6A7, MED20, UBA2, HBA1, ARFGEF1, PEA15, NEU4, TBC1D3D, SSR3, MUC13, WDR33, CUZD1, LYVE1, PPCS, PEX13, DEFB1, RIC8B, HLA-DRA, PSMB7, SORCS1, CES3, USP10, ZNF418, KLHL6, RBM12, SETSIP, TGM1, SLC38A7, PLA2G12B, LBP, TAP1, HECW2, APEX1, ERN2, TLDC2, JCHAIN, EBAG9, CBX3, TMC7, FNBP1, ZC3HC1, BARX2, ESRP1, BICRAL, ITLN1, ANP32D, SLC7A9, TBXAS1, PSMB1, CASP7, CDX1, ADGRG1, THOC1, OTUD6B, CAMSAP3, YJU2B, TGFBR3L, CCT5, SF3A1, TMEM253, CD93, ALPL, ERAP1, PIGK, DCSTAMP, MARCHF8, ATXN2, SEMG2, FOXI1, VENTX, UQCRFS1, LAMTOR2, MRGPRF, REG3A, CCR9, TRIP4, MSH6, MUC3A, SCT, AMPH, DQX1, AGA, ADTRP, ARHGAP4, LYPD3, PLCB3, WDR73, CSTPP1, SERPIND1, ANAPC16, SESN2, TERF2, TMTC3, ITGA3, LPO, PBLD, OSCP1, RRM1, CCDC125, BPIFB2, IGF2, TFPI, LCE6A, RTL4, NUCLEOLIN, IGFBP1, TBC1D32, GSDMB, GLRA2, PSG8, SORBS1, PDHB, LMOD1, ZNF791, SLC25A10, ZNF696, GOLT1A, MTIF3, ZNF81, PAGE3, NXPE2, SMIM24, PATJ, PDE2A, DENND1C, LACTB, SF3A2, SLC4A2, ACBD5, NHERF4, RCCD1, C11orf86, RALY, CCSER2, KAT6A, EQTN, HBA2, TM4SF20, CLDN5, SLC52A1, PLA2G15, ZNF480, ISYNA1, ZNF484, MAT2A, GPR142, RIF1, TXNRD2, CSTF3, PRKG2, IKZF2, RTKN2, MARK2, BRI3, ATXN3L, PTRH2, COQ8B, NR1I2, MAGED2, DTWD2, PROX1, ERCC5, ITGB1, ESR1, PRR27, CHADL, SELENBP1, PLIN4, TATDN3, ENPP3, UPB1, LY75-CD302, KLHDC3, SOCS4, CHRNA7, CCDC66, SETDB1, SLC2A7, RPL24, VIP, MYO1D, CORO7-PAM16, MEGF6, CAPN13, COL6A2, HEATR9, TMEM39B, OR6K3, CEP350, SGSH, TGFBR1, RPL10L, SAMD5, NRIP2, SLC23A3, MACC1, DIS3, NRGN, EML5, SLC1A1, KRT18, CEACAM5, SRRT, SBSN, ARHGAP20, ITLN2, ZNF587B, DNAJC9, ZCCHC9, PPP2R1B, UCHL3, DMBT1, ACY3, DNAI1, SH2D3A, NSD3, R3HDML, ABHD11, SULT1A2, KLHL21, C4A, BSDC1, CCDC190, SOD2, LIN54, NFYB, TMEM252, DUSP16, RIOK1, PSMB8, MECR, ISL1, NSRP1, GPS2, CCL15, APH1A, CD300E, NEUROG3, PRAC2, CLINT1, KRT10, SLC9D1, SETBP1, MTHFD1, ETV3, PPP1R14D, GATB, ISLR2, TENT4A, TBX10, HRAS, MOGAT2, SDCCAG8, AGXT, TCHP, ATP1B1, PANK4, DEFB115, SERTAD4, CCDC28B, FERD3L, CSNK1G2, MUC12, FASN, TRUB1, CLDN10, OLA1, SIK3, ZC3H12A, SLC67A1, RPN1, RLIM, STARD4, AOC2, SPACA4, DHRS7B, BLVRB, EIF4ENIF1, IL18, NPY4R2, ICAM1, TSHZ1, EDN3, AMMECR1L, NEDD4, OLFM4, ZBTB7A, DEFA6, USP11, ENTR1, VNN1, COG6, XIRP1, ARSG, BEST4, CASP6, CHEK2, B4GALT6, BCL2L15, OMG, MOB2, ST14, BRINP3, IZUMO1, CLYBL, HECA, MICOS10-NBL1, HAVCR1, MRPL24, MROH8, SCAF4, PDSS2, SLC5A9, RNF170, ANO9, NEO1, CCNL2, OLFM2, GSS, BUD13, VPS28, IRAK1BP1, PSG1, FAM131C, PSMF1, MME, DAAM1, THRAP3, RSL24D1, NAMPT, ACAT2, AK9, ZSCAN29, MAP7, CHST6, BPIFC, LGR6, POM121, NT5C1B-RDH14, NUMB, MCCC2, NR1H4, NKD2, CILK1, MAEA, CFDP1, ADSS2, PYCR2, GET4, FAM151A, FOLH1, EPS8L3, PTPRN2, CHN2, KCNA5, OSBP, TMEM236, UNC93B1, B3GNT3, ZBTB8A, SRSF11, MRPL36, PYM1, SYNE2, EWSR1, TUBA4A, PRAC1, KIAA1191, RNF186, CCDC191, CA1, MFNG, CKMT1A, IRF2, TSPAN7, TSPAN8, PSG4, CTRC, DSC2, NPAP1, DEFA5, CDH23, ABI3BP, FRMD8, CBLL1, OR13D1, SKIC8, EP300, NPHS1, ELF4, SRGAP3, FAM25C, PHLDB3, SLC26A2, PDE6A, ZC3H15, APOA1, PNMA1, WNT8B, FUZ, PAF1, PALS1, LAMP5, AKR1B15, MYO5B, C1orf56, MORF4L2, HARS2, KIFAP3, WRNIP1, RPL10, SLC13A2, PLCE1, CYP2C18, MUCL1, LMBRD2, ABI1, TMEM59L, LRRC31, URAD, CDKN1C, POLD2, ASAH2, PPARD, HNRNPC, UPK2, SIPA1, KPTN, KIF13B
